Paper: PMC8039937
Gene lists read by software from the paper's tables and supplementary files (Rummagene). Names were converted to human gene symbols, whatever the organism studied; row order is not kept.

Column: thnov11p5127s2.xlsx-Unweighted_scoring_analysis-Kinase
Caption: Supplementary file 1  Click here for additional data file
Genes (38): JAK2, LTK, RPS6KA5, PRKACA, PTK2, FGFR2, RPS6KA1, FGFR1, AURKA, MTOR, ALK, JAK3, RPS6KA2, AXL, FLT3, FGFR4, FLT1, MAP2K1, ROCK1, ROS1, FGFR3, CSF1R, ATM, TEK, PLK1, RPS6KB1, AKT1, KIT, KDR, AURKC, MAPK14, NTRK1, FLT4, AURKB, ATR, ROCK2, RPS6KA3, FGR
